Source: Rummagene, which extracts columns of genes from supplementary tables. Genes are given as human symbols even where the study used another organism, and not in the table's order.

Genes (1009): RNFT1 ARMC12 PHEX ANXA5 RASSF10 USP38 TFEB GAS6 GSDMA MOV10L1 POP1 IL2RA SOWAHB PROB1 ARHGAP8 ACKR3 SDHAF1 PRPH PADI4 LINGO1 NPTX2 NCKAP5 KTI12 DLX3 PLCB4 CBFA2T2 RHOBTB3 SAR1B NRG3 CPZ UBQLN2 DDAH2 HCAR2 MPDZ B3GNT5 GALK2 CCR3 IL22RA1 TGFBR3 UNC13C TFAP2E NR2F1 SLC3A2 LNX1 RNF170 SPRYD7 PRMT6 CSPP1 USP35 GNB1 EFNB3 CDON PIM1 PPP1R12A HESX1 PREX2 CAPN8 BRI3BP TSPYL1 S100A8 SP110 SMOX CLDN3 GALNT5 CPXM1 LRRC59 DYNLT4 CIDEA COL6A6 HLF TNNT1 PSMD3 SMIM12 HSPH1 LTF CHAC1 HAND2 ZBTB7C BICDL2 PLEKHA4 PLS1 MAN1A1 TCF24 SMIM11 KCTD14 GRIA3 IL11RA CSNK1G2 SEC62 MTHFD1L AVIL MMP16 LYL1 LCN2 PPP2R1B ENPP5 MRPS33 DIO1 PDGFRL MRPL4 FAM184B ABHD2 CCDC166 UPK2 CACNA2D1 ZHX3 TGM7 ITIH4 OBI1 MAP2K3 EMID1 CDK9 SELP PLXNA2 ATMIN ZNF461 CCDC102A CCN6 EXOC8 SLC22A23 RGS22 CHP2 PATL1 EPHX2 PRG4 PDE3B ACTA1 DTX1 AKT1S1 MRPL58 SMPD3 SMARCA2 RPGRIP1L SLC60A1 KCNK18 YARS1 ANKRD54 LYSMD4 BAMBI NPAS2 SPINK9 ACP6 APOC2 ELF3 EPN3 PHLDA3 COL6A5 KCNK16 STK32C ITGA3 KAZALD1 SEMA7A PHIP UCHL3 CBR4 FAR1 RET IFNLR1 RNF157 C1QTNF4 MYH11 HEATR4 GPR173 NDUFS7 TRPM6 RBPMS2 ARRDC5 CELSR1 RUBCNL PHLPP2 GPR25 NEDD4 SLC43A1 MECOM EI24 MLLT3 PTRH2 AIFM3 GRSF1 CCRL2 USP12 SORBS1 NEK10 ATP12A PLB1 ADAMTSL3 EFHD2 ABCC8 ABHD5 XYLT1 COL12A1 MAP1LC3A ZFP41 FCRLB PABIR1 CLCN4 PCDHB16 DUSP14 P4HA3 FPGS USP13 SOCS4 THUMPD1 ADRA2A SFN MISP3 PLCD1 JUNB ZNF623 PTX3 ESF1 FBP1 CCIN FABP9 RAB37 TSHZ2 DCBLD1 HIP1 STK39 CRAT ITPR2 ZNHIT2 LRRC15 ZNF503 ENDOD1 SLC25A41 PRKAR1B STMN1 ZC2HC1A C1GALT1C1 DIXDC1 CLDN10 SPMAP2 MAP10 LIPC NSMCE3 COL1A1 VAMP3 EXPH5 NR4A1 TMEM259 PAOX EIF4A2 SARDH GSDMC EGFL7 FOXD3 NAALADL2 ZMAT2 PUS7L PGBD5 JRKL RBPMS CSTF2T ENTPD1 LMTK1 NCK2 IRS1 SLC15A1 ADA SPRR4 CHN2 AKTIP EXOC4 ATG9B ATG5 DOK4 ANK2 ZNF185 CCDC85B ZNHIT6 CDKN2D TERT CHCHD5 B4GALNT2 PURB ZNF385B CFTR PTPRU MRAP2 PTGDR2 ABAT HSPA6 TIGD6 CCDC191 MRO GPC3 ABRAXAS2 CCL19 SERINC2 RORB IL16 TMEM170B TAS1R3 SEMA4C GJA9 TBCA CAPN12 DPEP2 DHX33 NGF C2 BPIFB1 NEU3 TMOD1 FAM171B GREM1 STMN2 C5 KIF27 DDX4 NDUFB9 STKLD1 MBLAC2 MALT1 ADRB2 SLC5A8 CHIC2 MAP6D1 MBLAC1 FGD4 ZBED4 BCL2L11 ABCB9 KLHDC8B MRPL27 PGP CHSY1 ADCY5 PIPOX MYCBP2 LUC7L3 ANKRD45 CTSV B4GALT5 RHOB CAPSL TLE2 PIEZO2 SH3BGR DEPDC5 PLEKHA3 RIMBP2 TM4SF18 CYRIB REEP2 NOG ARRDC4 SKIDA1 PLAC9 FHL1 E2F4 GRK3 JUND DPY19L3 NLRP14 PHF1 DPH2 SPNS2 NLRP1 MAP3K6 ABCC9 LTB SLC66A1 TUBB2A C2CD2 EGFL6 WASF1 SYTL3 OSBPL8 ZNF496 GRM2 NRG2 ZIC1 RAB6A ACHE EPHA2 MAP3K7CL MTUS2 ACTG2 KLHL13 GNG4 PODN CYS1 COL5A1 CDH20 GP5 GRIK4 FAIM2 TLR2 MST1R C1QTNF12 PKHD1L1 SUCNR1 SLC25A26 MAZ FZD3 SH3GL3 PANX2 BOD1L1 MSL2 DNAJB5 SYNM PSORS1C2 HACD2 BAX MUCL1 ADAMTSL4 BMP1 FILIP1 NFASC DBF4B TMEM106A THAP6 PTP4A2 ARHGEF25 PGBD2 SERPINF1 ADGRG2 NOTUM CENPB BLVRB PITX3 CNN1 EYA2 CSN2 ADAMTS8 FKBP7 SRPX2 CAMK1 MCHR1 VPS13C GHR LAYN ATP6V0A4 OPA3 FREM1 CPQ SPATA18 PAPOLB NCKAP5L ATP6AP1 TMPRSS9 CNTN3 CA4 TPM2 SERPINC1 WASF3 RAB3IP VIM B3GALT6 PKP3 TNFRSF18 ZNF18 MAP7D3 SNAP25 LRAT SACS ETNPPL CLDN5 SLC25A37 S100A9 SLC7A11 RPS6KB1 SALL4 ACER3 CEP76 TMEM117 TNS1 HS6ST1 ITGBL1 CHST1 SBNO2 MSI1 KCNE1 COL8A2 YY1AP1 DMTN FBXO34 SEC14L3 UNC80 ZHX2 CCNT1 DIAPH1 TMPRSS11D RNF169 ENDOU DAZAP2 DTNA WDR26 CLVS1 CAND1 TTF1 FANCF SLC5A10 LTA HS2ST1 BCL6 FLNC AGMO OSBP2 AIMP2 ZNF652 TXK CLDN11 SLC27A4 ZNF385C KRT25 LMOD1 KANK4 PTH1R LRP2 CCL25 NARS2 BLTP3B THBS3 CES4A ATP7B MLPH EFNA5 UBL3 LPL RCN1 ANGPT1 PARP8 BORCS6 BCAS1 HDAC7 OGN HEPHL1 AGAP2 DLX2 SLC19A3 GASK1B GARRE1 GCAT NDN GOLGB1 ENG PLPPR4 NKPD1 CEP164 SNX13 ATP13A4 GSC2 LRP1 TCEAL3 MRPL41 IRF2BPL LMX1B KDM7A MIOX ECSCR PPP1R14A AFAP1L2 AZIN2 SLC25A23 MMEL1 RPRM PLCL1 ADORA2B PMEL DGKG DKK2 HSPB6 SLC39A14 TICAM2 IL3RA RRAS CA5B MB21D2 FHOD1 CERS4 FEM1A ITPRIPL2 TFPI SLC39A10 DUSP8 PIANP ORAI2 PRSS22 DES NOP10 PLAT CCL20 FAM13A SLC7A1 TTC9C FMN1 ASB2 NRARP TMEM45B CYFIP2 S1PR4 THEM5 UTP14A KRT26 HENMT1 ALDH1A1 LMTK3 IL34 TOX KRT38 ENTPD3 IFRD1 U2SURP CCDC71 SLC12A8 PROCR CRB3 ME1 MED7 PRSS12 AKAP5 FAM220A SLC1A4 HAPLN4 REEP6 THSD1 SLC6A14 BMAL2 ZNF502 TIPE1 PTHLH SYNE2 COL3A1 SETD1B MDFI CPXM2 PCK1 CABP2 PADI1 AGXT MOSPD1 SACK1G KRT40 ABCG1 KLC4 IKBIP MAP1LC3C EFCAB5 FAT4 GLT8D2 COL21A1 PHLDA1 HS6ST2 ALDH2 ACVR1C MAP1B GSS CCL21 MLXIPL THAP3 SYT11 BHLHE23 RAB15 DLC1 PLIN4 GDA MYLK RGL3 ABI3BP E4F1 PLSCR4 MARS2 CELA1 PHF19 GPR155 SLC9A2 SYNC TRAF4 SKP2 CAPNS2 NOA1 ULBP3 DST AGAP1 CTPS1 PDLIM2 RNF19B IFIT3 KBTBD7 PLEKHF1 MYL6B ITGA9 NEDD4L HKDC1 KRT23 NABP1 PLAGL2 TRPC1 ING1 LUZP1 RBM3 EDNRB SOX10 ASB13 DOCK11 EMILIN1 GATM DCP1A ATF7IP2 ZNF579 COL1A2 CLDN4 CHGA ZNF235 COL27A1 VPREB3 TMEM35A CSN3 IGFBP2 MAP3K13 GJC1 GPT2 KRT35 PADI3 CEP135 ENGASE TEP1 DOK6 NPRL3 FADS6 GCLC CNRIP1 ZEB2 ARPC5L GSTM3 TMEM203 NUP210 SCFD2 CCDC25 NFKBIA ANXA7 IER5L P4HA1 KRT39 ZNF292 TSPEAR RNF113A DYSF STS RPS6KA1 CLDN7 PYGM CIB2 UCN2 MEX3A PROX1 FXYD5 STRA6 YWHAB RND3 EXOSC6 HOXD9 HCN2 E2F3 ECE1 PRR16 ARHGAP24 LIMS2 RETREG2 AKNA RIOK3 DACT3 USP2 GPC5 MT4 CFL2 KRTAP11-1 CAB39 PSMD8 GSR FOXC2 PDE4B AZGP1 TNFAIP8 SLC4A1 PLA2G2F ACSBG1 MVB12B HSPB7 SEMA6D MMP27 OSER1 PI16 IL6ST ZCCHC3 KRTAP3-1 ADD2 SYNE1 NR2F2 NPPC EID1 PTPN5 CCDC8 SVIL GEMIN6 LDAF1 SVEP1 PABPC4L ARHGAP30 BTG2 SIT1 HPDL DMRT2 HS3ST5 SPRYD3 RGN HADHB IGSF10 FAM20A PNPO ATOSA TTYH3 SLC45A2 NDUFA10 CEMIP2 LGALS3BP KRT6A ZDHHC17 ENTPD2 SUPT3H CORO2B MMRN1 ATG2A PCP4 EIF5A LYVE1 EVI2A TENT5B PRPS2 CCDC80 SERINC5 TNNI1 VDR SLC38A5 POSTN PSMG3 USP27X SYCP3 ZFP36 KASH5 PLK3 CHPT1 IQSEC2 CNTNAP4 PCSK1N P3H2 CATSPER4 PLEKHA7 SIX1 TMEM40 GNA15 RELN SLC25A4 RNF214 PAPLN RNASEH2A DNAH2 STARD9 TMEM158 RSF1 DEPDC1B TEKT5 RAP1GAP2 PNISR STAT3 PTPRG TNXB ACVR1 LYSMD1 GOLGA7B RNF150 WDR19 RAB11FIP4 GTPBP3 HAUS1 SLIT1 COG7 ARHGEF6 UBE2J2 SESN2 DDR2 ABCC11 GNAT2 FJX1 SYNPR FAHD1 TNFSF4 ZEB1 ACP7 COL8A1 PARVA LYG2 DNAJC6 DUSP5 COL16A1 AKR1E2 MAPRE2 C1QTNF6 CEBPA NPW HYDIN CCDC137 PERM1 CDC42EP2 ITPR1 NEXN CACNG7 MSTO1 POU3F1 SPIN4 GJB4 CLDN17 TWIST1 XPC PLPP6 VAPB SOX6 PLG KCTD12 EHBP1L1 CCDC82 TNFAIP6 PSD2 ANKRD12 SLC75A1 TIGD2 ABCA6 FZD1 KIRREL3 NFATC4 HSD17B2 RCC1L IFT52 SLC10A6 PDZK1 ZNF521 CNIH3 KCNIP1 GPR152 ABHD17C CNGA3 UNC5B PLEC NFIC PIGR RIPK3 ADRA2C IER3 TMEM44 CHRNA7 SLITRK6 LGALS16 BYSL CRISPLD1 ANXA1 CARS1 SLC6A9 EPB41L1 SLC39A8 TEK COL22A1 CFAP77 NAGK PYCR3 SAE1 MMP19 RTN4RL1 MDN1 RAB27A ZCRB1 TLL1 G6PD IREB2 ASS1 APOLD1 KRT27 AGTR1 AP5S1 CASR PLEKHA8 WBP4 PFKFB4 SKAP1 SLC20A2 FGF22 IFNGR1 SLC49A4 FOXD1 SLCO5A1 CHD1L SMAD9 SYNPO2 TMOD2 HOXC13 BMP8A SAMD5 CHMP4C ATRX PYCR1 TIGD7 BBS12 FOXS1 VPS26C DENND2A FRAT2 ZNF771
Column: 12864_2025_11675_MOESM1_ESM.xlsx-Table_S5-Unnamed_1

Genes (507): IFT52 MMRN1 TMPRSS11D ANGPT1 PDLIM2 CFL2 RPS6KB1 SDHAF1 SLC39A8 CAB39 TEP1 COL27A1 P4HA3 RAP1GAP2 ATG9B VAPB LYG2 TMEM44 RNF150 NDUFS7 DMRT2 KCNK16 PLSCR4 FHL1 MT4 RAB37 E4F1 OPA3 VPS13C C2CD2 TMOD2 HS3ST5 GCLC PYGM SLC22A23 TEKT5 PANX2 MAP7D3 MDN1 SERPINC1 PRR16 GJA9 SERINC2 ITPR1 SLC5A8 GALK2 SLC49A4 PSMD3 TRPM6 COL8A2 DDR2 MRO ARRDC4 SPRR4 DNAJB5 PIANP DOK4 RELN TNFRSF18 PLAGL2 BMAL2 ZFP36 DLC1 SLC20A2 DENND2A PTPRU STS RBM3 PLA2G2F PLB1 CELSR1 SKAP1 MTUS2 ABCG1 WASF1 MAP3K7CL MST1R PKP3 FCRLB SYNC MIOX CHSY1 SMOX HCAR2 SMPD3 ABCA6 FLNC ATG2A PCDHB16 GATM ARHGAP8 SH3GL3 ATOSA GSDMA SYT11 PKHD1L1 TLE2 GNA15 CNN1 RRAS EDNRB CHMP4C TGFBR3 LYSMD1 UBE2J2 PLAC9 GPC3 PTH1R PLCL1 TBCA RPS6KA1 EPHA2 SYNPO2 DES SLC39A14 FAM20A ACTG2 DYNLT4 THBS3 GLT8D2 EFCAB5 NKPD1 SEMA6D TNFAIP8 NEXN AGXT TERT NLRP1 ABCC9 HKDC1 SOWAHB TNNT1 KDM7A ENTPD1 PDZK1 SLC5A10 IRF2BPL CRB3 SUPT3H GPR173 UPK2 GOLGA7B CHGA ALDH2 CSPP1 RTN4RL1 AKNA CAPN12 BICDL2 DNAJC6 RSF1 TRPC1 THSD1 SLC6A14 CCL21 MDFI PIEZO2 COL12A1 GAS6 ITPR2 EGFL7 KCNE1 NABP1 SYNE1 FHOD1 DEPDC5 GSC2 CTSV MRPL4 CACNA2D1 DDAH2 NFASC PARVA ECE1 NR2F1 EVI2A PLG PADI4 CFTR CCRL2 LRAT DLX2 PHLPP2 WASF3 KRT6A TFPI DOCK11 TSPEAR RIMBP2 LYVE1 KRT26 ADD2 AIMP2 SLC4A1 PRG4 GPR155 TMPRSS9 NRG2 GPT2 CLVS1 SPNS2 GRIA3 FOXC2 CDON IL16 SLC15A1 MPDZ C1QTNF4 CLDN11 SYNM SLC19A3 CCDC191 NPTX2 CLDN5 CRISPLD1 C5 PSMD8 TCEAL3 IL3RA ME1 PNISR SLC3A2 PRSS12 PYCR3 TEK STAT3 MLXIPL PIM1 CSNK1G2 SLC39A10 RIOK3 DNAH2 RAB3IP TMEM259 CYS1 ELF3 SLC9A2 AGMO ACER3 WDR26 REEP6 SACS ZNF652 SESN2 HCN2 FADS6 CARS1 DIXDC1 ABCB9 MECOM MAN1A1 DCBLD1 HYDIN SLC25A37 ZNF496 MYLK ABHD2 NCKAP5 BAMBI EGFL6 P4HA1 CDH20 XPC CCDC82 TLL1 COL8A1 ZNF521 SLC43A1 GEMIN6 MAP2K3 STK39 PLCB4 ENTPD3 DLX3 IER3 PROX1 BHLHE23 LDAF1 MAPRE2 PTP4A2 LAYN ASB2 GCAT SH3BGR GSR ANK2 OSBPL8 ZEB1 PPP1R14A HEATR4 RGN SP110 KASH5 ATP13A4 FILIP1 SELP UNC5B SNAP25 CHD1L LPL TMEM40 ARHGEF6 FMN1 MMP19 FAT4 RPGRIP1L CELA1 DACT3 GRM2 PLAT ZCCHC3 CLCN4 UCHL3 NEDD4 ABCC8 USP13 ADAMTSL3 ATG5 ATP6V0A4 DUSP8 DUSP14 CNGA3 MBLAC2 CACNG7 RBPMS C1QTNF12 PLCD1 NCKAP5L POU3F1 MAP3K13 RAB15 B4GALT5 TTYH3 ZDHHC17 PROCR ADAMTS8 ZNF461 HSD17B2 ARPC5L RAB11FIP4 TNS1 IL11RA CFAP77 UBL3 CPQ HSPB7 PHEX PIGR VDR AKTIP SVIL AGAP1 COL16A1 MUCL1 ARHGEF25 SRPX2 PGBD5 DOK6 ASS1 SYNE2 SMIM11 SVEP1 AFAP1L2 CRAT ZHX2 PRPH MLLT3 IFNGR1 GREM1 PLEKHA4 IREB2 SMARCA2 ZEB2 MAP1B ANXA5 AGAP2 PDE4B ACP7 NEK10 KLHDC8B TPM2 ZIC1 CHPT1 PIPOX ATP6AP1 ADA CNIH3 RNFT1 MYH11 DYSF SLC12A8 CYFIP2 ARRDC5 ADCY5 CNRIP1 NR2F2 HS6ST2 BOD1L1 PLXNA2 CAMK1 ARHGAP24 CLDN10 CDC42EP2 SEMA7A SNX13 NCK2 MYCBP2 RET SALL4 SLC7A11 HLF PARP8 FZD3 GSS PHLDA3 OSBP2 PREX2 ZNF185 DTX1 POSTN CTPS1 NFATC4 PLK3 ENG KIF27 PTPN5 FZD1 GHR MRPS33 POP1 SPIN4 RIPK3 AKT1S1 MCHR1 G6PD PODN PAPLN MMEL1 FAM171B CASR RHOB TNXB SACK1G USP2 FGD4 MAP1LC3C KRT23 TRAF4 EMILIN1 RBPMS2 DGKG CAND1 ZCRB1 HAND2 LIMS2 ACTA1 HIP1 SARDH NPW PPP2R1B ECSCR SLC1A4 LRP1 PLEKHA7 TUBB2A ENGASE PABIR1 MSTO1 LNX1 DUSP5 COL6A6 FGF22 COL6A5 PLEC BMP8A STARD9 PDE3B LRRC15 USP38 EPN3 RNF19B TMEM35A GPC5 PTPRG IL6ST SLCO5A1 CERS4 PRSS22 PLEKHA3 FJX1 PUS7L CHAC1 SPINK9 ULBP3 STKLD1 MAP1LC3A LMTK1 SLC66A1 ITGA9 PHF19 ENDOU ASB13 USP27X LYL1 SLC7A1 CORO2B FXYD5
Column: 12864_2025_11675_MOESM1_ESM.xlsx-Table_S6-Unnamed_1; 12864_2025_11675_MOESM1_ESM.xlsx-Table_S7-Unnamed_2

Genes (59): CAB39 ABCA6 ALDH2 PARVA NFATC4 SEMA6D SMOX IFNGR1 SARDH IL6ST CAMK1 MECOM ABCC8 FZD3 CACNA2D1 ABCB9 RELN DUSP5 TRPC1 RPS6KA1 FGF22 GATM CFL2 AKT1S1 PHLPP2 ITGA9 SLC3A2 UNC5B RPS6KB1 BAMBI PIPOX MYLK PYCR3 IL11RA SESN2 TEK GCAT GHR THBS3 PIM1 RRAS COL6A6 DEPDC5 ADCY5 ITPR1 SKAP1 PLCB4 PPP2R1B PTPN5 STAT3 COL6A5 MAP2K3 FLNC CACNG7 MAP3K13 TEKT5 NCK2 FHL1 ANGPT1
Column: 12864_2025_11675_MOESM1_ESM.xlsx-Table_S9-Table_S9-Target_relationship_of_pathway-mRNA-lncRNA

Genes (58): UNC5B AKT1S1 RPS6KA1 FLNC THBS3 NCK2 IL11RA ALDH2 RELN RPS6KB1 ABCA6 TEK IL6ST RRAS FZD3 ITGA9 CACNA2D1 IFNGR1 MAP2K3 PPP2R1B MYLK ITPR1 TRPC1 SMOX ABCC8 COL6A6 GATM PLCB4 CACNG7 SARDH BAMBI SLC3A2 PTPN5 CAMK1 DEPDC5 SESN2 ABCB9 PHLPP2 STAT3 CAB39 COL6A5 PYCR3 SKAP1 PARVA ADCY5 GCAT MECOM SEMA6D PIPOX GHR MAP3K13 ANGPT1 FGF22 FHL1 CFL2 NFATC4 PIM1 DUSP5
Column: 12864_2025_11675_MOESM1_ESM.xlsx-Table_S9-Unnamed_1

Genes (21): TAC4 ZNF746 NAV1 DLX4 LPAR1 SLC6A14 KLF6 ELF3 RTP4 DLX3 KAT7 MUSK IPO9 ZNF777 RNPEP TIMM17A LMOD1 KRABD3 GRHL1 CT83 TAF1B
Column: 12864_2025_11675_MOESM1_ESM.xlsx-Table_S10-Unnamed_1

Genes (280): RNF19B GSC2 COL27A1 SLCO5A1 KRT38 BHLHE23 COL22A1 SPINK9 FMN1 SLC5A8 POSTN GPT2 CNGA3 PYGM ARPC5L SLC19A3 ENTPD3 AGAP2 TFPI GPC3 HS6ST2 DTNA TERT SH3GL3 TEKT5 PRSS12 TSPEAR PIGR RORB SALL4 CRAT CA4 NFIC PLCL1 AFAP1L2 GPC5 MRO RND3 PRSS22 UNC5B ENDOU SLC66A1 SMPD3 REEP6 PREX2 VAPB MLLT3 GSR MAP3K7CL RHOB EIF5A SLC1A4 GRM2 HYDIN SAMD5 EVI2A EXOSC6 EXOC8 TMEM106A PKHD1L1 CYS1 TNXB DOK4 SIT1 ME1 ASS1 DLX2 LRRC15 CLDN10 CACNG7 DEPDC1B SERINC2 AGXT EYA2 ATG9B ZIC1 UBL3 MOV10L1 TNNT1 REEP2 ACTG2 DUSP5 ZNF496 GSDMA HAPLN4 PROCR DGKG HESX1 LRP2 SPNS2 VDR CCL20 NLRP1 SARDH ANXA5 RBPMS2 ING1 FHL1 MAZ TNFRSF18 PPP2R1B GP5 DNAJB5 IER3 ATP6V0A4 OPA3 STS MBLAC2 OSBP2 IREB2 MOSPD1 RTN4RL1 ABCA6 HAND2 SMOX KDM7A SH3BGR KRT26 ARMC12 MYH11 APOC2 PLCB4 MMEL1 CAPN12 P4HA1 SYNE1 SLC12A8 YARS1 EGFL6 NR2F1 DLX3 EPN3 ACER3 TPM2 TGFBR3 ENG SLC25A23 MISP3 TMEM170B STK39 MT4 ENGASE UPK2 TLL1 RAP1GAP2 SRPX2 DACT3 SLC5A10 ADAMTS8 IL2RA PSORS1C2 THEM5 LDAF1 ZNF461 MLXIPL CFAP77 PPP1R14A LYSMD1 HENMT1 SLC20A2 SLC15A1 TRPM6 SAE1 MAP1LC3C LMTK1 HKDC1 DMRT2 TNFAIP8 PROX1 GOLGA7B DDR2 DNAH2 SIX1 DENND2A GREM1 SYNM TMPRSS9 DYNLT4 PADI4 RAB37 CNN1 CCDC166 SYNE2 CDH20 FOXD3 ATMIN LIMS2 HSD17B2 THSD1 TMOD2 ABCC8 FAT4 NEK10 PHEX ARHGAP8 SLC7A1 TOX RAB11FIP4 LRAT DYSF PLA2G2F SLC25A37 PTP4A2 COL8A2 MCHR1 ZNF385C MAP1B ASB2 ELF3 ADAMTSL4 NFASC DIO1 CTPS1 AKAP5 PARVA IL34 VPS26C ZNF385B NEXN FCRLB MMRN1 NCK2 RAB15 DES ADCY5 RELN GEMIN6 SLC6A14 CATSPER4 CNIH3 NOTUM CLVS1 NRG3 HS3ST5 RNF150 AIFM3 SLC7A11 PHLDA3 CELA1 HSPB7 MAP1LC3A CFTR ITPR1 NR2F2 KCNK16 BAMBI CHAC1 RIMBP2 ASB13 NABP1 ZCCHC3 ACP7 FADS6 P4HA3 SOWAHB COL8A1 CRISPLD1 ACVR1C GHR FLNC LAYN CLDN5 ATP13A4 ACTA1 TNNI1 SOX6 PTPN5 SLIT1 DUSP14 DNAJC6 SLC49A4 SLC39A8 NRG2 MRAP2 NFATC4 NPW NPTX2 SYNPO2 ULBP3 KASH5
Column: 12864_2025_11675_MOESM1_ESM.xlsx-Table_S11-Unnamed_1

Paper: PMC12080124
